Gene lists read by software from the paper's tables and supplementary files (Rummagene). Names were converted to human gene symbols, whatever the organism studied; row order is not kept.

Genes (12): AHR GAPDH HSPA1A IL10 IL12A IL6 PRDX2 PRDX5 PTGS1 PTGS2 STAT3 TNF
Column: 12967_2019_Article_2076.nxml--Gene
Caption: proteins was inter-correlated, thus suggesting a possible functional crosstalk within this pro-inflammatory network (Table **3**)  Correlations between gene expression of cytokines and inflammation/oxidation-related moleculesAHRHSP70iIL6IL10IL12AIL1 betaCOX1COX2PRX2PRX5STAT3TNF-alpha

Genes (8): AHR IL10 IL12A IL6 MT-CO1 MT-CO2 STAT3 TNF
Column: 12967_2019_Article_2076.nxml--Inflammation_oxidation-related_genes; 12967_2019_Article_2076.nxml--Cytokine_or_inflammation-related_molecules

Paper: PMC6775664
